Source: Rummagene, which extracts columns of genes from supplementary tables. Genes are given as human symbols even where the study used another organism, and not in the table's order.

Genes (12): APOE, APP, BAD, CACNA1C, CALM1, ERN1, GNAQ, GRIN2D, IL1B, MAPK1, MAPK3, TNF
Column: pone.0249687.s008.Xlsx-Sheet1-Alzheimer_disease
Caption: 1 gene participating in the 3 “green” pathways of IPF in Fig 7. In **S7 Table**  Highlighted combinations of drugs-pathways-genes from our analysis.(XLSX)  Click here for additional data file

Genes (6): HLA-B, HSP90AB1, HSPA4, HSPA8, IFNG, TNF
Column: pone.0249687.s008.Xlsx-Sheet1-Antigen_processing_and_presentation
Caption: 1 gene participating in the 3 “green” pathways of IPF in Fig 7. In **S7 Table**  Highlighted combinations of drugs-pathways-genes from our analysis.(XLSX)  Click here for additional data file

Genes (6): F13A1, F2R, F2RL3, F9, ITGB2, PLAU
Column: pone.0249687.s008.Xlsx-Sheet1-Complement_and_coagulation_cascades
Caption: 1 gene participating in the 3 “green” pathways of IPF in Fig 7. In **S7 Table**  Highlighted combinations of drugs-pathways-genes from our analysis.(XLSX)  Click here for additional data file

Genes (6): ACTC1, ADRB1, PRKACA, PRKACB, TGFB1, TNF
Column: pone.0249687.s008.Xlsx-Sheet1-Dilated_cardiomyopathy_DCM
Caption: 1 gene participating in the 3 “green” pathways of IPF in Fig 7. In **S7 Table**  Highlighted combinations of drugs-pathways-genes from our analysis.(XLSX)  Click here for additional data file

Genes (7): ACE, ACTC1, CACNA1C, EDN1, PRKAA1, TGFB1, TNF
Column: pone.0249687.s008.Xlsx-Sheet1-Hypertrophic_cardiomyopathy_HCM
Caption: 1 gene participating in the 3 “green” pathways of IPF in Fig 7. In **S7 Table**  Highlighted combinations of drugs-pathways-genes from our analysis.(XLSX)  Click here for additional data file

Genes (7): CA2, CFTR, CHRM3, GNAQ, PLA2G1B, PRKCA, PRKCG
Column: pone.0249687.s008.Xlsx-Sheet1-Pancreatic_secretion
Caption: 1 gene participating in the 3 “green” pathways of IPF in Fig 7. In **S7 Table**  Highlighted combinations of drugs-pathways-genes from our analysis.(XLSX)  Click here for additional data file

Genes (1664): AADAC, AAMDC, AASS, ABCA13, ABCA3, ABCC8, ABCG4, ABRAXAS1, ACAA2, ACACB, ACADL, ACAT2, ACOT1, ACOT11, ACSBG1, ACSL1, ACSS2, ACTB, ACTG2, ACVRL1, ADA2, ADAD2, ADAM19, ADAMTS1, ADAMTS15, ADAMTS4, ADAMTS8, ADAMTSL2, ADAMTSL3, ADCY10, ADD2, ADD3, ADGRB1, ADGRD1, ADGRG2, ADGRG3, ADGRL2, ADGRL3, ADH1A, ADH1B, ADH1C, ADH7, ADIPOQ, ADIPOR2, ADIRF, ADM, ADORA3, ADRA1A, ADRA1B, ADRA2A, ADRB2, AEBP1, AFAP1L2, AFDN, AFF3, AGER, AGPAT2, AGTR1, AHNAK2, AIF1, AIM2, AK7, AKIP1, AKR1C2, AKR1C3, AKT2, ALDH1L1, ALDH1L2, ALDH2, ALDH6A1, ALDOC, ALKAL2, ALKBH7, ALOX15B, ALOX5, ALOX5AP, AMELY, ANG, ANGEL1, ANGPTL4, ANGPTL5, ANKRD1, ANKRD22, ANKRD30B, ANKRD36, ANKRD37, ANKUB1, ANOS1, ANXA1, ANXA13, ANXA3, AOX1, AP1S2, APBB1, APBB1IP, APCS, APOBEC3A, APOBEC3H, APOD, APOE, APOL2, APOL4, AQP7, AQP9, ARFIP2, ARG1, ARHGAP21, ARHGAP6, ARHGEF26, ARL16, ARL4D, ARL6IP5, ARMC2, ARMC3, ARRB1, ARSD, ASB16, ASCL2, ASGR1, ASIP, ASPN, ASTN1, ATF4, ATOH8, ATOX1, ATP1A2, ATP2B3, ATP5MC1, ATP5MK, ATP6AP2, ATP6V0B, ATP6V1F, ATP8B4, AURKAIP1, AZGP1, B3GALNT1, B3GALT2, BARX1, BASP1, BATF, BBLN, BCHE, BCO1, BEND6, BEX5, BHLHE41, BIRC5, BLOC1S1, BLVRB, BMP2, BOK, BPIFA1, BRI3BP, BRINP3, BRIP1, BRSK1, BSCL2, BSPRY, BTNL8, BTNL9, C10orf67, C11orf21, C19orf33, C1R, C1RL, C1S, C1orf122, C1orf198, C1orf50, C20orf204, C2orf68, C3, C6, CA2, CA3, CA4, CA9, CAB39L, CABCOCO1, CABP4, CACNA1H, CACNA1I, CACNA2D2, CACNB4, CALB2, CALHM5, CALHM6, CALR, CAMK1G, CAP2, CAPS, CARHSP1, CAT, CATSPER2, CAV1, CAVIN2, CBS, CCBE1, CCDC141, CCDC163, CCDC167, CCDC3, CCDC80, CCDC85A, CCDC87, CCK, CCL1, CCL13, CCL17, CCL2, CCL21, CCL24, CCL3L3, CCL4L1, CCL4L2, CCN1, CCN5, CCN6, CCNA2, CCNB2, CCND2, CCND3, CCNG1, CCNY, CCR1, CCR10, CCR2, CCR4, CCR7, CCR8, CD14, CD151, CD160, CD163, CD164L2, CD19, CD1D, CD24, CD27, CD274, CD28, CD300LG, CD302, CD34, CD36, CD38, CD40LG, CD44, CD46, CD52, CD70, CD74, CD79A, CD80, CD93, CDA, CDC20, CDC25A, CDC42EP2, CDC42EP5, CDC45, CDC50B, CDCA7, CDH13, CDH19, CDK12, CDK6, CDKN2A, CDKN2B, CDON, CDT1, CEACAM4, CEBPA, CEBPD, CEL, CELA1, CEMIP2, CENPM, CENPP, CEP55, CERKL, CES1, CFAP161, CFAP206, CFAP43, CFAP45, CFAP74, CFB, CFD, CFH, CFLAR, CH25H, CHI3L1, CHI3L2, CHL1, CHPT1, CHRDL1, CHRM2, CHRNA4, CHRNA5, CHST5, CHURC1, CIDEA, CIDEC, CIMIP1, CITED2, CKAP4, CKB, CLDN1, CLDN10, CLDN14, CLDN18, CLDN23, CLDN3, CLDN5, CLDN8, CLDND2, CLEC1A, CLEC3B, CLEC4D, CLEC4E, CLEC6A, CLGN, CLIC4, CLMN, CMKLR2, CNIH4, CNKSR2, CNN1, CNPY2, CNTFR, CNTN1, CNTNAP1, CNTNAP2, COL11A1, COL12A1, COL14A1, COL1A1, COL1A2, COL21A1, COL4A3, COL4A5, COL6A2, COL6A3, COL8A1, COL8A2, COMP, COPE, COPS9, CORO1B, CORO6, COX14, COX17, COX5B, COX8A, CP, CPAMD8, CPB2, CPE, CPNE6, CPVL, CPXM2, CPZ, CRABP2, CRAT, CREB3L4, CRIP1, CRIP2, CRISP1, CRISP2, CRISP3, CRISPLD2, CRTAC1, CRYAB, CRYZL1, CSAD, CSF2RA, CSF3R, CSGALNACT1, CSNK1G2, CSRNP1, CSTA, CT83, CTH, CTHRC1, CTLA4, CTNNA2, CTSG, CTSK, CUL2, CX3CL1, CXCL1, CXCL10, CXCL11, CXCL13, CXCL14, CXCL2, CXCL6, CXCL9, CXCR1, CXCR2, CYB5A, CYB5R2, CYLD, CYP19A1, CYP24A1, CYP2F1, CYP3A4, CYP3A5, CYP3A7, CYP4B1, CYSLTR2, DAB2, DACT2, DAPK2, DAPK3, DAPL1, DBP, DCLK1, DCXR, DDIT4, DDO, DDT, DDX51, DDX54, DEFA1, DEFA1B, DEFA3, DEFA4, DEPP1, DERL2, DERL3, DES, DGAT2, DGKA, DHRS3, DHRS7, DIO3, DIRAS2, DKK2, DKK3, DLD, DLG2, DLK1, DLL4, DLX3, DLX4, DMAC1, DMC1, DNAAF4, DNAAF6, DNAH9, DNAI1, DNAI2, DNAI7, DNAJC12, DNALI1, DNASE2B, DNER, DNLZ, DOK5, DPM3, DPYSL3, DTWD2, DUOX1, DUOXA1, DUSP1, DUSP26, DUSP7, DYNLRB2, DYSF, EAF2, EBF2, ECHDC1, ECHDC2, ECHDC3, ECRG4, EDA, EDN1, EDNRB, EEF1AKMT1, EEF1D, EFNA1, EFNA3, EFNA5, EGFL6, EGR1, EIF1AY, EIF3A, EIF3M, EIF4EBP1, ELAC2, ELANE, ELF5, ELMOD3, ELOVL6, EMC9, EML1, EMP2, ENKUR, ENO2, ENOSF1, EPAS1, EPB41L3, EPDR1, EPHA3, EPHX1, ERAP1, ERAP2, ERC2, ERCC1, ERCC6L, ERCC8, ERG, ERGIC3, ESAM, ESM1, ESR2, ETFB, ETHE1, EVA1C, EVI2B, EXOC5, EYA1, F2RL2, F2RL3, FABP4, FABP6, FAH, FAHD1, FAM107A, FAM107B, FAM120A, FAM124A, FAM131B, FAM13A, FAM151A, FAM180A, FAM3D, FAM43B, FAM81B, FAM8A1, FAN1, FAP, FASLG, FASN, FAT1, FAXDC2, FBLN1, FBLN2, FBLN5, FBN1, FBP1, FBXO15, FBXO8, FCER1A, FCGR3B, FCMR, FCN3, FCRL4, FCRLA, FFAR2, FGA, FGB, FGD2, FGD5, FGF1, FGF13, FGF22, FGG, FGL2, FGR, FHL1, FIBIN, FICD, FKBP11, FKBP14, FKBP5, FKBP6, FLT1, FLT3LG, FMC1, FMO1, FMO2, FMO5, FMOD, FN3KRP, FNBP1L, FOS, FOSB, FOXD1, FOXP2, FOXP3, FOXQ1, FPR1, FPR2, FRMD8, FSD1, FTO, FUT1, FXYD1, FZD4, G0S2, GABARAPL1, GABRA2, GALNT15, GALNT18, GAP43, GAPDH, GAPT, GBP2, GCA, GCAT, GCGR, GCNT3, GDPD3, GFOD1, GFUS, GGCX, GGT5, GGTA1, GGTLC1, GHR, GIMAP1, GIMAP7, GIMAP8, GINS2, GIPC2, GJB2, GKN2, GLDC, GLDN, GLRA2, GLT1D1, GLT8D2, GLYAT, GMPR, GMPR2, GNG11, GNG4, GOLGA4, GOLGA6B, GOLT1B, GPAM, GPBAR1, GPC3, GPD1, GPER1, GPIHBP1, GPM6A, GPM6B, GPR146, GPR176, GPR32, GPR37, GPR4, GPR63, GPR88, GPT, GPT2, GPX3, GREM1, GRHL2, GRIA1, GRIN3A, GRINA, GRIP2, GRIPAP1, GRN, GSC, GSN, GSTA1, GSTA2, GSTM1, GSTM2, GSTM5, GSTT1, GXYLT2, GYG2, GYPC, GZMB, H1-2, H1-4, H1-5, H2AC12, H2AC14, H2AC18, H2AJ, H2BC13, H2BC21, H3C12, H3C2, H3C3, H3C7, H3C8, H4C3, HACD2, HADH, HADHB, HAMP, HAND2, HAO2, HAX1, HBB, HCAR1, HDHD5, HEBP1, HEBP2, HECW2, HEPACAM, HES4, HHEX, HHIP, HHIPL2, HIF3A, HIGD1B, HIGD2A, HINT2, HIP1R, HK2, HK3, HLA-DOA, HLA-DQA1, HLA-DRA, HLA-DRB4, HLA-DRB5, HLF, HMGCS1, HMGCS2, HMOX1, HNRNPA1, HNRNPH1, HOOK2, HOPX, HOXA13, HOXB4, HP, HP1BP3, HPCAL1, HPDL, HPGD, HRH1, HSD11B1, HSD17B1, HSD17B6, HSD3B1, HSPB6, HSPB7, HSPBP1, HTR2A, HTR2B, HYAL1, HYAL2, HYDIN, IARS2, IBSP, IBTK, ICAM2, ICOS, ID1, IDO1, IDO2, IDS, IER2, IFI27, IFI6, IFNB1, IFNG, IFNL1, IGF1, IGF2, IGFBP1, IGFBP2, IGFBP3, IGFBP5, IGFBP6, IGLL1, IL10RB, IL13RA2, IL17RA, IL17RC, IL18BP, IL18R1, IL18RAP, IL1R2, IL23R, IL2RB, IL3, IL31RA, IL32, IL33R, IL4I1, IL7R, IMMT, INAVA, INHBA, INMT, INSIG1, IRAK3, IRF2BP1, IRF4, IRF6, IRS2, IRX6, ISLR, ISYNA1, ITFG2, ITGA10, ITGAM, ITGB2, ITGB5, ITGBL1, ITLN2, JCHAIN, JUN, KANK1, KBTBD11, KCNB1, KCNE4, KCNH6, KCNJ10, KCNJ16, KCNK15, KCNT2, KCTD12, KCTD14, KIAA0408, KIAA1217, KIF19, KIF20A, KIF26B, KIR2DL1, KIR3DL1, KLB, KLC3, KLF15, KLHDC2, KLHL1, KLHL13, KLRC1, KLRC2, KLRG2, KRT1, KRT15, KRT19, KRT222, KRT24, KRT3, KRT4, KRT76, KRT86, LACTB2, LAG3, LAGE3, LAMA3, LAMC1, LAMC3, LAMP3, LAMP5, LAX1, LBP, LEP, LFNG, LGALS12, LGALS3BP, LGI2, LGI3, LILRA2, LILRA3, LILRA5, LILRA6, LILRB3, LIPE, LIX1, LMAN2, LMCD1, LMO3, LNX1, LOXL1, LPA, LPAR1, LPL, LRG1, LRP2, LRRC19, LRRC2, LRRC25, LRRC26, LRRC32, LRRC61, LRRFIP1, LRRN1, LRRN2, LRRN4CL, LSM7, LSP1, LTB4R, LTK, LY9, LY96, LYN, LYVE1, LYZ, MAB21L1, MAF, MAFB, MAGI1, MAGT1, MALL, MAMDC2, MAN2B2, MANF, MAOA, MAOB, MAP7D2, MAPK10, MARCO, MAT2A, MC5R, MCAM, MCF2, MCFD2, MCMDC2, MCOLN3, MCRIP2, MCUB, MDM4, MEA1, MEFV, MEP1A, MESP1, METRN, METTL21A, METTL2B, MFAP4, MFAP5, MFSD2A, MGAM, MGAT4C, MGST1, MIEN1, MINDY1, MIX23, MKX, MLXIPL, MMACHC, MMD, MME, MMP13, MMP20, MMP25, MMP3, MMP7, MMP9, MN1, MND1, MNDA, MNS1, MOGAT1, MORN2, MORN5, MPO, MPP3, MRAP, MRAP2, MRAS, MRPL18, MRPL36, MRPL54, MRPS11, MRPS18A, MS4A15, MS4A3, MS4A6A, MSH5, MSLN, MSMB, MSRB1, MSRB3, MT1A, MT1E, MT1F, MT1G, MT1M, MT1X, MT2A, MTARC1, MTCL3, MTF1, MTFP1, MTIF3, MTMR11, MUC21, MUC4, MVD, MYB, MYDGF, MYH10, MYH11, MYL10, MYL9, MYLK, MYO5B, MYO5C, MYO7B, MYOM1, MYOZ1, MYRF, MYRIP, MYT1L, MYZAP, NAAA, NAALAD2, NAB2, NACC2, NALCN, NAMPT, NANOS1, NANS, NAP1L2, NAT14, NAV3, NBPF10, NCF2, NCF4, NCR3, NDRG4, NDUFA3, NDUFAF3, NDUFAF8, NDUFB11, NEBL, NECAB1, NECTIN3, NELL2, NENF, NEXN, NF2, NFATC2IP, NFE2, NFIA, NFKBIZ, NIBAN1, NID2, NLGN4X, NLRP1, NLRP12, NMD3, NNAT, NPHS2, NPPB, NPPC, NPR1, NPTX2, NQO2, NRG2, NRP2, NTN1, NTN4, NUPR1, NXPE4, OAT, ODAM, OGN, OGT, OLAH, OLFM1, OLFM4, OMD, OPLAH, ORM1, ORMDL2, OSBPL3, OSCAR, OSR1, OSR2, OST4, OSTC, OTOF, OTULINL, OTX1, P2RX3, P2RY1, P2RY13, P3H2, PABPC1, PACRG, PADI4, PAK3, PAPSS2, PARD3B, PBK, PC, PCDH18, PCDHA10, PCK1, PCLAF, PCLO, PCMTD1, PCOLCE2, PCSK1N, PCSK2, PCSK9, PDE3B, PDE8B, PDGFRA, PDGFRL, PDHA1, PDHX, PDK4, PDLIM3, PDPN, PDXK, PDZD2, PDZK1IP1, PDZRN4, PEBP4, PECR, PEMT, PEX6, PFKFB4, PGAP1, PGC, PGLYRP1, PHACTR3, PHB1, PHC2, PHC3, PHGDH, PHKA2, PHKG1, PI16, PI3, PIERCE1, PIF1, PIK3C2G, PIM2, PIP, PIP5K1B, PIR, PKDCC, PKIG, PKM, PLA1A, PLA2G1B, PLA2G2A, PLA2G4F, PLA2R1, PLAAT3, PLAG1, PLEC, PLEKHG3, PLEKHG6, PLEKHH3, PLIN1, PLLP, PLTP, PLXNA4, PLXNB1, PNMT, PNOC, PNPLA2, PNPLA7, POLR2E, POLR2L, POSTN, POU2AF1, PPA2, PPARG, PPIL6, PPL, PPOX, PPP1CC, PPP1R14A, PPP1R16A, PPP1R1A, PPP1R1B, PPP1R36, PPP1R3C, PPP1R9A, PPP2R2B, PPP3CC, PPP5C, PRB4, PRDM14, PRELP, PRF1, PRG4, PRIMA1, PRKAA1, PRKCD, PROCR, PROK2, PROS1, PRR15L, PRRX1, PRSS35, PRSS8, PRTN3, PRUNE2, PRXL2A, PSAT1, PSG11, PSMB6, PSORS1C1, PTGIS, PTGR1, PTH2R, PTP4A2, PTP4A3, PTPN11, PTPN20, PTPRB, PTPRF, PTPRS, PTX3, PXMP2, PYGM, PYROXD2, QPCT, QRFPR, R3HCC1L, RAB27B, RAB31, RAB37, RAB38, RAB40B, RAB40C, RABAC1, RABL2A, RAMP2, RAN, RANBP3L, RAP2C, RAPGEF4, RARG, RARRES1, RARRES2, RASA3, RASA4B, RASD1, RASSF2, RASSF7, RAVER2, RBBP9, RBM26, RBM47, RBMS1, RBMY1A1, RBP4, RBP7, RDH11, RDH5, REEP1, REEP2, REEP5, RELN, RETREG1, REXO2, RFPL2, RFTN1, RFX2, RFXAP, RGCC, RGS16, RGS5, RHD, RHOBTB1, RIPOR2, RNASE2, RNASE3, RNASEH2C, RNF125, RNF150, RNF152, RNF182, RNFT1, ROPN1L, RORB, RORC, ROS1, RPA1, RPL13A, RPL9, RPP21, RPS13, RPS15A, RPS19, RPS19BP1, RPS28, RPS4Y1, RPS6, RRAS, RRM2, RS1, RSPH14, RSPH9, RSPO1, RSPO3, RTKN2, RTL3, RTN4, RTN4RL1, RTRAF, RUNX1T1, RXFP1, RXRG, S100A11, S100A12, S100A3, S100A8, S100A9, S100B, S100P, S1PR1, S1PR5, SAA1, SAA2, SAA4, SACK1D, SAMD12, SAMD5, SAR1A, SARM1, SBSPON, SCARA5, SCART1, SCD, SCG5, SCGB1A1, SCGB3A1, SCIMP, SCIN, SCML1, SCN1A, SCN2B, SCN7A, SCRG1, SDF2L1, SDHD, SDR16C5, SEC14L3, SEC14L4, SELENBP1, SELENOK, SELENOM, SELENOP, SELL, SELPLG, SEMA5B, SENP7, SEPTIN4, SERPINA3, SERPINA5, SERPINB3, SERPINE1, SERPINF1, SERPINF2, SF3B5, SFRP2, SFRP4, SGCA, SGCG, SGK1, SH2D2A, SH3GLB2, SH3KBP1, SHC4, SHROOM4, SIGLEC10, SIGLEC14, SIRPG, SIX2, SLC11A1, SLC13A3, SLC14A1, SLC16A1, SLC16A14, SLC16A9, SLC19A3, SLC1A3, SLC22A7, SLC25A33, SLC25A37, SLC25A51, SLC26A2, SLC26A3, SLC27A2, SLC27A6, SLC29A4, SLC2A11, SLC2A12, SLC2A4, SLC31A2, SLC35E1, SLC39A7, SLC39A8, SLC40A1, SLC44A4, SLC47A2, SLC4A10, SLC4A4, SLC4A8, SLC6A14, SLC6A4, SLC6A9, SLC7A10, SLC7A11, SLCO2A1, SLCO4A1, SLCO4C1, SLF1, SLITRK5, SLPI, SMAD6, SMAP2, SMCO4, SMDT1, SMIM1, SMIM19, SMIM22, SMOC1, SMOC2, SMPDL3B, SNAP23, SNCAIP, SNCG, SNRK, SNRNP70, SNX10, SNX14, SOD2, SOD3, SORBS1, SORCS3, SOSTDC1, SOX10, SOX17, SOX18, SOX21, SOX5, SPAG6, SPAG8, SPATA4, SPCS3, SPEF1, SPIRE1, SPMIP6, SPN, SPOCK2, SPPL2B, SPRY4, SPTLC1, SPTLC3, SRPX, SRSF1, ST18, ST6GALNAC1, ST6GALNAC3, ST7L, ST8SIA1, STAC, STAMBP, STARD10, STEAP4, STIP1, STMN2, STOML3, STRAP, STX11, STXBP6, SUCLG2, SULT1B1, SULT2A1, SUMO2, SUSD2, SV2C, SVEP1, SYK, SYNGR2, SYNPO2, SYTL2, TAAR2, TAC1, TACC2, TACR1, TADA1, TAF10, TAF6L, TAF9B, TAGLN, TAGLN3, TAMALIN, TAPBPL, TBX15, TCEA3, TEAD4, TEK, TEKT1, TEKT2, TENT4B, TENT5B, TENT5C, TF, TFAP2B, TFCP2L1, TGFBI, TGM1, TGM2, THBS1, THBS2, THBS4, THRSP, TIMP1, TIMP3, TIMP4, TINCR, TIPE3, TLR2, TLR5, TLR7, TM7SF2, TMED1, TMEM100, TMEM120A, TMEM130, TMEM147, TMEM14B, TMEM154, TMEM167A, TMEM17, TMEM170B, TMEM179B, TMEM204, TMEM205, TMEM258, TMEM259, TMEM26, TMEM37, TMEM45A, TMEM98, TMPRSS3, TMSB15A, TMT1A, TNC, TNFRSF13B, TNFRSF17, TNFSF13B, TNFSF4, TNFSF8, TNNC1, TNXB, TOM1L2, TOP3B, TOX2, TP53INP1, TPM2, TPPP3, TPSAB1, TRABD, TRAPPC5, TRARG1, TREX2, TRHDE, TRIB3, TRIM39-RPP21, TRIM9, TRIR, TRPM8, TRPV6, TSEN2, TSFM, TSNAXIP1, TSPAN11, TSPAN12, TSPAN13, TST, TSTD1, TTC29, TTC7B, TTN, TUBA4B, TUBB1, TUT4, TWIST1, TWIST2, TXNDC17, TXNDC5, TXNIP, TYRO3, UBD, UBXN11, UGT1A6, UGT2B28, UNG, UPK1A, UQCC3, URGCP-MRPS24, USO1, USP17L15, UXT, VAMP2, VCAN, VEGFD, VEPH1, VGLL3, VHL, VIM, VIPR1, VKORC1, VMO1, VNN1, VNN2, VSIG10, VSTM4, VWF, WIF1, WNK4, WNT16, WNT2B, WNT3A, WNT5A, WSB1, XCL1, XCL2, XRCC2, XTBD1, YIPF2, YWHAB, ZBED2, ZBP1, ZBTB16, ZBTB32, ZBTB33, ZBTB7A, ZBTB7C, ZC3H15, ZDHHC16, ZFP36, ZFPM2, ZFY, ZMYND10, ZMYND12, ZNF14, ZNF281, ZNF286A, ZNF287, ZNF365, ZNF385B, ZNF394, ZNF443, ZNF444, ZNF467, ZNF483, ZNF521, ZNF549, ZNF613, ZNF623, ZNF680, ZNF69, ZNF727, ZNF80, ZNF860, ZXDB
Column: pone.0249687.s003.Xlsx-Φύλλο1-elements
Caption: genes of each experiment based on their log fold change (logFC) values. S1 and **S2**  Common and unique underexpressed genes of fibrotic diseases.(XLSX)  Click here for additional data file

Genes (1733): A2M, ABAT, ABCA1, ABCA13, ABCA6, ABCA8, ABCB6, ABCC3, ABCD3, ABHD14A-ACY1, ABI1, ABI3BP, ABTB2, ACAA2, ACE2, ACLY, ACMSD, ACSF3, ACSL1, ACSM2A, ACSM2B, ACTA1, ACTC1, ACTN2, ACTN4, ACTR3, ACVR1B, ADA2, ADAM12, ADAM19, ADAM28, ADAM8, ADAMDEC1, ADAMTS12, ADAMTS14, ADAMTSL2, ADARB1, ADARB2, ADCYAP1, ADGRB1, ADGRF1, ADGRF5, ADGRG3, ADGRL2, ADGRV1, ADH1A, ADH1B, ADH6, ADIPOQ, ADIPOR1, ADM, ADORA2A, AEBP1, AFM, AGAP1, AGL, AGMAT, AGTR1, AGXT2, AHDC1, AHSP, AIM2, AK5, AKAP8L, AKAP9, AKR1B10, AKR1C2, ALAS1, ALAS2, ALB, ALDH1A3, ALDH1B1, ALDH6A1, ALDH8A1, ALDOB, ALOX15, ALOX15B, ALPK3, ALPL, ALS2, AMD1, AMDHD1, AMDHD2, AMPD1, AMPH, ANGPTL1, ANGPTL2, ANGPTL3, ANGPTL7, ANK1, ANK2, ANKRD22, ANKRD23, ANKRD34B, ANKRD40CL, ANKRD9, ANKS1B, ANO1, ANOS1, ANPEP, ANTXR1, ANXA3, AOC1, AOC3, APBA3, APLNR, APOA1, APOA2, APOBEC2, APOH, APOL1, APOL6, APOM, AQP4, AREG, ARG1, ARHGDIA, ARHGDIB, ARHGEF17, ARHGEF7, ARL4A, ARL4D, ARMC3, ARMCX3, ARRDC2, ART3, ASB10, ASB2, ASB4, ASB5, ASCC2, ASCC3, ASPN, ATF3, ATF5, ATG14, ATG9A, ATL2, ATP10B, ATP13A2, ATP13A3, ATP1A2, ATP1B1, ATP2A1, ATP2A3, ATP2B3, ATP2C2, ATP6V0A4, ATP6V0D2, ATRNL1, ATRX, ATXN2L, ATXN3L, AZGP1, AZIN1, B3GALT2, B3GNT3, B4GALNT1, B4GALT5, BAAT, BAK1, BAMBI, BASP1, BAX, BBOX1, BCAR1, BCHE, BCL11A, BCL2A1, BCL3, BCLAF1, BCO2, BDKRB1, BDKRB2, BDNF, BEND6, BET1L, BEX1, BHLHE22, BHLHE40, BHMT, BICD2, BIN1, BIRC3, BMAL1, BMAL2, BMP1, BMP4, BMPR2, BMX, BNC2, BOP1, BPIFA1, BPIFB1, BTNL8, C1QC, C1QTNF3, C1QTNF6, C1R, C1S, C1orf116, C2, C3, C4BPA, C4BPB, C5AR1, C5orf46, C6, C7, C8orf34, C8orf44-SGK3, CA2, CA3, CA4, CA8, CACNA1E, CACNA2D3, CACNB2, CACNB4, CACNG1, CADM1, CALB1, CALD1, CAMK1G, CAMK2A, CAMK2B, CAMK2D, CAMP, CAPN3, CASP10, CASQ1, CATSPERG, CAV1, CAVIN4, CCDC146, CCDC170, CCDC186, CCDC39, CCDC80, CCDC88A, CCL13, CCL18, CCL19, CCL2, CCL20, CCL21, CCL26, CCL3, CCL3L1, CCL3L3, CCL5, CCL8, CCN1, CCN2, CCN4, CCND1, CCND2, CCNE2, CCNJL, CCNP, CCR7, CCRL2, CD109, CD14, CD163, CD177, CD19, CD1A, CD1D, CD24, CD274, CD276, CD28, CD36, CD44, CD55, CD69, CD72, CD82, CD83, CD93, CDA, CDC34, CDC6, CDH11, CDH19, CDH2, CDH3, CDHR3, CDHR5, CDK15, CDKN1A, CDKN2A, CDKN2B, CDX2, CEACAM6, CEACAM8, CEL, CEMIP, CEP126, CEP128, CEP290, CEP295NL, CETP, CFAP126, CFAP206, CFAP276, CFAP43, CFAP44, CFAP46, CFAP47, CFAP52, CFAP53, CFAP54, CFB, CFH, CFI, CH25H, CHAD, CHIT1, CHL1, CHN1, CHPF, CHRDL1, CHRDL2, CHST6, CHST9, CHSY1, CIDEC, CILP2, CIMIP1, CKM, CKMT2, CLCA2, CLCNKA, CLDN1, CLDN10, CLDN15, CLDN2, CLDN8, CLEC11A, CLEC18A, CLEC2B, CLEC4A, CLEC4D, CLIC3, CLIC6, CLIP4, CLMP, CLRN3, CLTRN, CLXN, CMTM5, CMYA5, CNTN1, CNTNAP2, COCH, COL10A1, COL11A1, COL12A1, COL13A1, COL14A1, COL15A1, COL17A1, COL1A1, COL1A2, COL3A1, COL4A1, COL4A2, COL4A4, COL4A5, COL5A2, COL6A3, COL6A6, COL7A1, COL8A2, COLEC11, COLEC12, COMP, COPB2, CORIN, CORO6, COX6A2, COXFA4L3, CP, CPA3, CPA4, CPB2, CPD, CPE, CPED1, CPM, CPOX, CPXM1, CPXM2, CR2, CRHBP, CRIM1, CRIP1, CRISP3, CRISPLD1, CRISPLD2, CRY1, CSF2RB, CSRNP1, CSRNP3, CSRP3, CTHRC1, CTR9, CTSC, CTSE, CTSG, CTSH, CTSK, CTSL, CTXN3, CUBN, CXCL1, CXCL10, CXCL11, CXCL12, CXCL13, CXCL14, CXCL5, CXCL6, CXCL8, CXCL9, CYBB, CYP17A1, CYP19A1, CYP24A1, CYP26A1, CYP27B1, CYP2A7, CYP2B6, CYP3A43, CYP4F2, CYP4F3, CYP8B1, DAAM2, DACT1, DAO, DCBLD2, DCLK1, DCN, DCT, DDIT3, DDIT4L, DDX1, DDX21, DDX3X, DDX3Y, DEFA1, DEFA1B, DEFA6, DEPDC7, DERL3, DES, DHODH, DHRS2, DHRS7C, DHRS9, DIO1, DIO2, DIPK2B, DKK1, DKK3, DLD, DLK1, DLX5, DMTN, DNAAF1, DNAH10, DNAH11, DNAH12, DNAH3, DNAH5, DNAH6, DNAH7, DNAH9, DNAI4, DNAI7, DNAJB14, DNAJB2, DNAJC10, DNER, DNPH1, DOCK9, DOK4, DPEP1, DPPA4, DPT, DPYS, DPYSL2, DPYSL3, DPYSL4, DPYSL5, DRC3, DRD4, DSC2, DSC3, DSG3, DSP, DTHD1, DTNA, DUOX2, DUSP10, DUSP2, DUSP26, DUSP6, DYNC2H1, DYSF, DZIP3, E2F2, EBI3, ECHDC1, ECHDC3, ECM2, EDIL3, EDNRA, EEF1A2, EFEMP1, EGF, EGFL6, EGR2, EGR3, EHBP1L1, EHHADH, EIF1AY, EIF4A2, EIF4G3, EIF5B, ELF3, ELK3, EMCN, EMID1, EMX2, EN1, ENC1, ENKUR, ENO3, ENPP1, ENPP2, ENPP6, ENTPD7, EPAS1, EPB41L2, EPB42, EPHA3, EPHA4, EPHX1, EPO, EPRS1, EPS8, EPYC, ERAP2, EREG, ERICH3, ESF1, ETNK2, ETNPPL, ETS2, EVI2A, EXT1, EXTL1, F10, F13A1, F5, FABP3, FABP4, FADS2, FAM120A, FAM149B1, FAM151A, FAM162B, FAM169A, FAM216B, FAM241A, FAM3C, FAM43B, FAM81B, FANK1, FAP, FARSA, FASN, FBLN1, FBLN2, FBLN5, FBN1, FBP1, FBP2, FCAMR, FCER1A, FCGBP, FCGR2B, FCRL5, FDCSP, FFAR3, FGF13, FGF14, FGF7, FGFBP1, FGG, FGL2, FHL1, FHL2, FHL3, FHOD3, FILIP1L, FIS1, FITM1, FKBP5, FLNC, FLT1, FMN2, FMO1, FN1, FNDC1, FNDC4, FNDC5, FOLR1, FOSB, FOSL1, FOXO4, FOXP3, FREM2, FRMD6, FSCN1, FSD1, FSD2, FSTL1, FUT6, FXR1, FXYD2, G0S2, G6PC1, GAA, GABARAPL1, GABBR2, GALNT14, GALNT4, GALNT9, GAMT, GAPDHS, GAS1, GBA3, GC, GCC2, GCKR, GCNT3, GDA, GDF15, GEM, GFUS, GGACT, GIMAP6, GIMAP7, GIPC2, GJA1, GJB2, GLIS3, GLRX5, GLT8D2, GLYAT, GLYATL1, GMPR, GNAI1, GNB5, GNE, GNMT, GOLGA2, GOLGA8A, GOLGB1, GOLT1A, GOLT1B, GPAM, GPC6, GPR141, GPR173, GPR18, GPR183, GPR84, GPR87, GPR88, GPRC5A, GPRC5B, GPSM2, GPX1, GRAMD1B, GRAMD2B, GRB14, GRHL3, GRIN2C, GRIP1, GSDMA, GSN, GSPT1, GSTA1, GSTT1, GTF2A1, GUCY1A1, GUK1, GXYLT2, GYG1, GYPA, GYPC, GZMB, GZMH, H1-0, H1-2, H2AC19, H2AC20, H2AC6, H3-4, HAGH, HAO2, HAPLN3, HAPLN4, HAS1, HAS2, HAS3, HBA1, HBA2, HBEGF, HBM, HBQ1, HCAR2, HCAR3, HDC, HELLS, HEPACAM2, HES6, HEY1, HGD, HHIP, HHLA2, HIGD1B, HJV, HK1, HK2, HLA-DOA, HLA-DQA1, HLA-DQB1, HLA-DQB2, HLA-DRB1, HLA-DRB4, HLA-DRB5, HMBS, HMCN1, HMGA2, HNF4G, HNRNPA3, HNRNPAB, HNRNPD, HNRNPH1, HNRNPUL1, HOATZ, HOXA2, HOXA3, HOXA5, HOXB7, HOXD8, HP, HPD, HPRT1, HPSE, HPX, HRC, HRG, HRH1, HS1BP3, HS3ST2, HS6ST2, HSP90AA1, HSPA13, HSPA4L, HSPB3, HSPB6, HSPB7, HSPH1, HTATSF1, HTRA1, HYAL1, HYDIN, ICAM1, IER3, IFI27, IFNGR1, IGF1, IGF2BP3, IGFBP2, IGFBP3, IGFBP4, IGFBP5, IGFBP7, IGFBPL1, IGFL2, IGFLR1, IGLL1, IGLL5, IGSF6, IL11, IL13RA2, IL17B, IL17RB, IL18R1, IL18RAP, IL19, IL1B, IL1R1, IL1R2, IL1RAP, IL24, IL27, IL36G, IL3RA, IL4I1, IL5RA, IL6, IL7R, ING1, INHBA, INHBB, INSC, INSIG1, INSIG2, INSL6, IP6K1, IQUB, ISG15, ISG20, ISM1, ITGA10, ITGA2, ITGA4, ITGB1BP2, ITGB3, ITGB4, ITGB8, ITIH3, ITM2A, ITM2C, ITSN1, IVNS1ABP, JCHAIN, JSRP1, JUN, JUND, KANSL1, KAT6A, KAZN, KBTBD12, KCNA1, KCNE1, KCNE4, KCNG1, KCNG2, KCNJ10, KCNJ15, KCNK12, KCNK15, KCNK3, KCNMA1, KCNMB1, KCNS3, KCTD12, KCTD13, KCTD20, KDELR3, KDM5D, KDM6B, KERA, KHDRBS3, KIAA0319, KIF21A, KIF26B, KIN, KIRREL1, KIT, KITLG, KL, KLF10, KLHL11, KLHL2, KLHL36, KLHL40, KLHL41, KLK11, KLK4, KLRC3, KLRD1, KMO, KNG1, KPNA5, KREMEN1, KRT1, KRT14, KRT15, KRT17, KRT19, KRT23, KRT34, KRT5, KRT8, KRT9, KTN1, LAIR2, LAMA1, LAMB1, LAMC2, LAMP5, LAPTM4B, LBX2, LCN2, LCP2, LDB3, LDLRAD4, LEPR, LGALS2, LGALS7, LGALS7B, LGALS8, LGALS9, LGI2, LGR5, LHFPL6, LHX1, LIMCH1, LIMK2, LIPN, LMNA, LMNB1, LMTK1, LOX, LOXL2, LPA, LRG1, LRRC15, LRRC17, LRRC19, LRRC32, LRRC45, LRRC46, LRRIQ1, LRRN1, LTB, LTBP2, LTC4S, LTF, LUC7L3, LUM, LY6D, LY75, LYL1, LYN, LYPD1, LYPD3, LYPD6B, LYVE1, MACC1, MAFB, MAMDC2, MAN1A1, MAN2C1, MAP1B, MAP2K3, MAP7, MAP7D2, MARCKS, MAST1, MB, MBL2, MBNL1, MCC, MCEMP1, MCFD2, MCOLN1, MDK, MECOM, MED16, MED25, MED6, MEDAG, METAP2, MFAP3L, MFAP5, MFSD12, MGAM, MGP, MGRN1, MIB2, MICAL2, MIOX, MIX23, MLLT10, MLLT11, MLXIP, MME, MMP1, MMP10, MMP11, MMP12, MMP13, MMP2, MMP23B, MMP3, MMP7, MMP9, MNS1, MON1B, MOXD1, MPHOSPH10, MPIG6B, MPP1, MPP4, MRC1, MRO, MRPL2, MRPS6, MS4A2, MS4A7, MS4A8, MSANTD4, MSC, MSLN, MSMB, MSN, MT-ND6, MT1A, MT2A, MUC4, MUC5B, MUC6, MXRA5, MYBPC1, MYBPC2, MYBPH, MYF6, MYH1, MYH2, MYH6, MYH7, MYL1, MYL11, MYL2, MYL3, MYL4, MYLK2, MYO1D, MYO5A, MYO6, MYOF, MYOM1, MYOM3, MYOT, MYOZ1, MYOZ3, MYPN, MZB1, NADSYN1, NAGPA, NAMPT, NARF, NAT8, NBL1, NCKAP5, NDRG1, NDUFS1, NEB, NECTIN2, NEDD4L, NEDD9, NEFH, NEU4, NEURL1, NEXN, NFKBIB, NFYC, NID1, NID2, NIPAL4, NKD1, NLGN4X, NMD3, NME8, NMNAT2, NMRK2, NOX4, NPHS2, NPTX2, NPY4R, NPY4R2, NR1D2, NR2F2, NRAP, NRDC, NREP, NRP1, NRTN, NRXN2, NRXN3, NSD2, NSUN7, NT5DC2, NT5E, NTM, NTN1, NTN3, NTRK2, NUCB2, NUCLEOLIN, NXPH2, OAF, OAS1, OBI1, ODAD2, OGDHL, OGN, OLAH, OLFM4, OLFML2B, OLIG1, OLIG2, OLR1, OPA1, OPLAH, OR4D10, ORM1, ORM2, OSBP2, OSM, OTOGL, OXTR, P2RX5, P2RY10, P3H2, P3H3, P3H4, P4HA3, PABPC4L, PACS1, PADI4, PALLD, PAMR1, PANK2, PARM1, PARP11, PCDH1, PCDH18, PCDH20, PCDH7, PCED1B, PCK1, PCMTD1, PCNT, PCOLCE, PCOLCE2, PCP4, PCSK9, PCYOX1, PDCD1LG2, PDCD4, PDE11A, PDE1A, PDE2A, PDE5A, PDE9A, PDGFRA, PDGFRL, PDIA6, PDK4, PDLIM3, PDLIM4, PDPN, PDZD2, PEAK1, PEX13, PFKFB3, PGAM2, PGGT1B, PGLYRP1, PGM2L1, PHACTR1, PHACTR2, PHLDA1, PHLDB2, PI15, PI16, PI3, PIAS1, PIEZO2, PIGQ, PIK3R6, PIM2, PIP, PIPOX, PITPNM1, PITX2, PKIB, PKP4, PLA1A, PLA2G1B, PLA2G2A, PLA2G7, PLAC8, PLAGL2, PLAT, PLAU, PLCXD1, PLEC, PLEKHS1, PLG, PLIN4, PLPP3, PLPP4, PLPPR4, PLS3, PLSCR1, PLXDC2, PMAIP1, PMEPA1, PMP22, PNISR, PNLDC1, PNN, POLE, POLR2B, POLRMT, POR, POSTN, POU2AF1, PPP1R10, PPP1R15A, PPP1R1A, PPP1R3A, PPP4R2, PPP4R4, PRELID3A, PRG4, PRKCH, PRKG1, PRND, PRODH, PRODH2, PROK2, PROM1, PROM2, PROS1, PRR15, PRRX1, PRSS12, PRSS2, PRSS23, PRUNE2, PSCA, PSD3, PSMC4, PSME4, PSPN, PTCHD4, PTGDS, PTGER1, PTGFR, PTGFRN, PTGS1, PTGS2, PTHLH, PTK7, PTMS, PTOV1, PTPRB, PTPRC, PTPRD, PTPRE, PTPRK, PTPRN2, PTPRR, PTX3, PYCR1, PYGM, PZP, QPCT, QPRT, RAB23, RAB27B, RAB31, RAB33A, RAB3IL1, RAB7B, RAD50, RAI14, RALYL, RANBP10, RAP1GAP, RAPGEF2, RARRES1, RASGRP1, RASGRP3, RASL11A, RASL11B, RASSF2, RBM24, RBM38, RCAN2, RCE1, RDH12, RECK, RECQL, REM1, REN, REPS2, RETN, RFLNB, RGS1, RGS13, RGS18, RGS22, RGS4, RGS5, RHCG, RHOD, RHOV, RIN3, RIPOR3, RNF128, RNF149, RNF150, RNF212B, RNF213, RNPS1, ROPN1L, RP1, RPGRIP1L, RPL3L, RPS4Y1, RRBP1, RRP12, RRP7A, RSF1, RSPH1, RSPH10B2, RSPH4A, RUNDC3A, RUNX1, RUNX2, S100A12, S100A2, S100A7A, S100A8, S100A9, S100P, S1PR4, S1PR5, SAA1, SAFB, SALL1, SAMD4A, SASH1, SAXO2, SBNO1, SCARA5, SCD, SCD5, SCFD1, SCG2, SCG5, SCGB1A1, SCGB3A1, SCGB3A2, SCNN1G, SCRG1, SDC1, SDC4, SDK1, SEC61A2, SELE, SELENBP1, SELENOP, SEMA3C, SEMA5A, SEMA6B, SEPTIN9, SERINC1, SERPINA1, SERPINA11, SERPINA3, SERPINA5, SERPINA9, SERPINB10, SERPINB3, SERPINB4, SERPINB5, SERPINB7, SERPIND1, SERPINE1, SERPINE2, SERPINF2, SERPINH1, SERTAD1, SESN3, SFRP1, SFRP2, SFRP4, SGCA, SGPP2, SH2D1B, SH3GL2, SH3PXD2B, SH3RF3, SHANK1, SHANK3, SHB, SHISAL1, SHOX, SIAH2, SIMC1, SIPA1L2, SIX1, SKIC3, SLA, SLAMF7, SLAMF9, SLC10A2, SLC13A1, SLC16A10, SLC16A14, SLC16A3, SLC16A9, SLC17A1, SLC17A3, SLC1A1, SLC1A3, SLC1A5, SLC22A2, SLC22A6, SLC22A8, SLC23A1, SLC23A3, SLC25A24, SLC25A37, SLC25A39, SLC25A4, SLC25A47, SLC26A8, SLC27A2, SLC2A1, SLC2A14, SLC2A2, SLC2A6, SLC34A1, SLC36A2, SLC38A10, SLC40A1, SLC47A1, SLC47A2, SLC50A1, SLC52A2, SLC5A10, SLC5A12, SLC6A14, SLC6A19, SLC6A6, SLC6A9, SLC7A13, SLC7A14, SLC7A5, SLC7A7, SLC7A9, SLC9D1, SLCO2A1, SLITRK6, SLN, SLPI, SLU7, SMARCA2, SMCO3, SMIM24, SMOC1, SMOC2, SMOX, SMPX, SMYD1, SNTB2, SNTN, SOCS3, SOS2, SOST, SOX2, SOX7, SOX9, SP1, SP100, SPAG17, SPAG6, SPARC, SPATA17, SPATA18, SPATA6L, SPINK1, SPINK4, SPINK5, SPON2, SPP1, SPRR1A, SPRR2G, SPRR3, SPRY4, SPRYD3, SPTA1, SPTBN1, SREK1, SRL, SRPK3, SRPX, SSPN, ST3GAL4, ST6GALNAC4, STAT3, STEAP1, STK17B, STK33, STMN2, STOM, STOML3, STRADB, STRBP, STXBP6, SUCNR1, SUGCT, SULF1, SUSD2, SV2B, SYBU, SYDE2, SYN1, SYNDIG1, SYNJ2BP, SYNM, SYNPO2, SYNPO2L, SYPL2, SYT1, TAGAP, TAPBP, TARS1, TAS2R13, TBC1D3C, TBC1D8, TBC1D8B, TBPL1, TBX15, TCAF1, TCAP, TCF12, TCF4, TCIM, TCL1A, TCN1, TDO2, TDRD1, TEKT1, TENT5C, TERT, TEX9, TFF2, TFPI, TFPI2, TGFA, TGFB2, TGFB3, TGFBI, TGFBR2, TGM2, THBS1, THBS2, THBS4, THOP1, THRSP, THY1, TIMP2, TIMP3, TINAG, TINAGL1, TLL2, TLR5, TM7SF3, TMCC2, TMED6, TMEM114, TMEM119, TMEM131L, TMEM144, TMEM158, TMEM200A, TMEM212, TMEM213, TMEM232, TMEM45A, TMEM52B, TMF1, TMOD1, TMOD4, TMPO, TMPRSS2, TMPRSS4, TMSB4Y, TNC, TNF, TNFAIP6, TNFRSF11B, TNFRSF17, TNFRSF19, TNFRSF1A, TNFRSF6B, TNFSF4, TNNC1, TNNC2, TNNI2, TNNT1, TNNT3, TNS1, TNS4, TOMM22, TOP2B, TP53I11, TP53INP1, TP63, TPM1, TPM2, TPM3, TPM4, TPPP3, TPR, TPRA1, TPSAB1, TPSB2, TPSG1, TPST2, TRAPPC10, TREML2, TRIB3, TRIM15, TRIM2, TRIM29, TRIM54, TRPC4, TRPM7, TSLP, TSPAN1, TSPAN11, TSPAN8, TTC3, TTLL3, TTN, TTR, TUBB2A, TUBB3, TXNIP, TYRP1, UBAC1, UBALD1, UBD, UBE2M, UBXN6, UGT1A1, UGT1A6, UGT2A3, UGT3A1, UMOD, UNC13A, UPP1, USP3, USP34, USP36, USP47, USP53, USP9Y, UTS2, UTY, VCAM1, VCAN, VCF1, VIM, VNN1, VPS41, VSIG1, VSIR, VTCN1, WARS1, WBP11, WDR33, WDR35, WDR49, WDR72, WDR77, WEE1, WFDC1, WFDC12, WIPF1, WNT10A, WNT2, XAGE1A, XIRP1, XIRP2, XK, XPO7, XYLT1, YIPF2, YOD1, YPEL4, ZBBX, ZBP1, ZC3H12A, ZDHHC12, ZEB2, ZFP36L2, ZFY, ZG16, ZMAT3, ZNF215, ZNF322, ZNF365, ZNF414, ZNF436, ZNF469, ZNF638, ZNF646, ZNF683, ZNF771, ZNF780B, ZNF83, ZNF841, ZNF845
Column: pone.0249687.s002.Xlsx-Φύλλο1-elements
Caption: < .05 genes of each experiment based on their log fold change (logFC) values. **S1**  Common and unique overexpressed genes of fibrotic diseases.(XLSX)  Click here for additional data file

Paper: PMC8026018
